Paper: PMC10104878 (part 60 of 99)
Source: Rummagene, which extracts columns of genes from supplementary tables. Genes are given as human symbols even where the study used another organism, and not in the table's order.

Column: 41419_2023_5788_MOESM3_ESM.txt--Unnamed_323
Caption: on five independent GBM expression datasets for all the human TFs [33] (Supplementary Table **S2**)  Supplementary Table S2
Genes (398): PLPPR5 LRRC43 IL37 FBLIM1 ZC3H12B LPIN1 TBC1D5 HSPG2 HRH4 NSD2 FAM3A TRA SLC12A3 AK5 KCNIP2 ANKRD23 ANGPT4 FCRL1 RPL39 JOSD1 IRS4 ARHGAP1 CD70 RNF2 PRSS27 KLRD1 CD69 RUNDC3A CRP CIMIP4 TEDC1 CTNNAL1 ZMYND10 SOD2 NCAPD3 TAB1 LY6G6D ENTPD4 GLUL S1PR3 RAD50 TFF2 MPST PTCRA SLC1A7 INPP1 SLC66A2 NOP53 MED17 GPR31 S100A3 GRK4 PSCA CABP2 VPS45 SMAD6 C2CD3 CMA1 ADD3 GJB4 SLC27A2 BARD1 NBEA ELK3 PAQR6 CFLAR RAD51B ADAM17 ANKRA2 HNRNPLL ENG CYREN BAHCC1 SIRPA FUT1 EFHD1 RPS28 COL19A1 ALKBH7 TOP2B INPP5D DCHS1 RHAG CCDC185 CLEC10A ABCC8 GLT8D2 RALGDS HTR2A ZFPL1 SLC52A3 RPL26L1 ELAVL3 WNT5A TAS2R7 CHCT1 SOX10 FAM222A NENF ZNF85 ZNF483 SLC18A3 DKKL1 HAVCR2 LPAR1 CST11 ALX4 MLLT1 LPCAT1 PDZD4 PGM5 CTDSPL PPP1R1A CD93 SRPK1 HNRNPD YRDC WNT11 TMEM63B IGFL1 SPRED2 CYP17A1 ENAH TSPEAR PMM2 PROCR PCDHA9 CEP97 SORT1 TTK ZNF512 UFL1 C20orf204 CDH15 FTSJ1 CCDC92 PTOV1 TEKTL1 RNASE6 PYGO1 RARG IFNA21 TAMALIN MMP13 DHPS MTSS2 ASH1L CLEC4F BMPR1A PPP3CA CLEC7A IRGQ SLC45A2 ESRRA KLHL28 GAGE1 FZD9 WARS2 PGAP4 U2SURP SCARA5 SUZ12 UNC93A STAT2 LRP1B MKRN1 SPRR1A CDC50A MVP KCNJ2 SLC19A1 SSTR3 MEX3D EPS8 MYO10 CDH17 TRPM2 CNGA4 GYPA SLC34A1 NCR1 ATL2 HAP1 PATZ1 SLC2A5 UCKL1 MMP11 ZNF823 EVA1C PHF14 PNPLA2 KRTAP4-7 GNAT1 H1-7 PCDH18 ZNF662 TLL2 SLC23A3 MTREX XPO5 SPPL2C ARHGAP23 PRODH2 CNBD2 MPL RFPL3 DIO3 USH1G ABCB6 AURKAIP1 COX19 C10orf67 ANGEL2 ZFYVE9 IGSF22 HSPA12A KHSRP ETV4 PIP5K1A CEBPZ KNTC1 ZNF830 CYP4A11 ENTPD6 GPR22 YTHDC1 OR2F1 C3 EVA1B ATP1A3 LUZP4 GTF2E1 TAGLN2 SNRNP35 KRT83 INTS8 CRAT HDAC6 ASB2 GNAI3 CRYGA USP4 DENND5A CALML5 MROH7 FHIP2B GPM6A NECTIN2 ANKRD6 PAK5 ARMCX4 KDM4A DPF2 DIRAS3 F13B ADGRB3 IFT57 PIN4 TTC36 GK2 FOXN4 RHBG KRT5 RNF25 AGXT2 RPAIN HMOX1 GSG1 TFAP4 CBFA2T3 ESR2 ACOX1 NR0B2 KMT5B NPC1L1 SOBP TBKBP1 ARHGAP12 CDS1 S100A11 CD44 GRIN1 PECAM1 ELL LACRT DSCC1 ARHGAP25 GPX4 IFNGR2 TCF4 CDK6 NEUROG1 NUTM1 SDR9C7 IDO1 WDR45 KLRB1 RGS9 QTMAN SH3GL2 HROB ABCB5 FBXO3 PSPC1 ZNF219 CADPS GPR32 RGCC SRCAP LILRA2 EHBP1 RECQL LTBP2 LONRF3 CSN1S1 PRLR TBC1D19 FGF18 RYR3 LBR TTC3 ADCYAP1R1 IRF2BP1 TXNDC2 TMPRSS4 DMBX1 TSSK6 SPATA31E1 SEC24B EPB41L3 LONP2 PRSS55 RPUSD2 SLBP CHRNB3 ARMC2 DSC3 TMEM95 VASP CDKN1C SH3GL3 MSL1 SLC28A1 ZNF292 TYMS S1PR4 CAPNS1 ACTN4 MEF2D MAP2K7 AGPAT4 PLCB4 LYVE1 KRT34 ABI1 PRPF40A MASP2 KIF5A KCNS2 RHOC PLEKHA2 SNAP23 DYNC2I1 NEK6 SLC22A12 FASLG NCAPH2 MTERF2 ZNF426 USP5 PDCD5 GALNT1 VDAC3 ADH6 MACROH2A2 SLC30A4 MS4A12 CUL4B BAZ2A NECAB2 CTNND1 F2 NDST1 HTR3A SYNGAP1 IL17C KRT17 MMUT TWSG1 OTC INTS2 HMGN3 REG3A PPP4R1 EZR ARHGEF7 ADCY1 IPO4

Column: 41419_2023_5788_MOESM3_ESM.txt--Unnamed_324
Caption: on five independent GBM expression datasets for all the human TFs [33] (Supplementary Table **S2**)  Supplementary Table S2
Genes (396): SSX1 GALC ZFP57 CHRM4 FSCB PRPF40A GPR63 POMC HSP90AA1 ATP1B1 C21orf58 MYH7B OR2J2 KLK1 TEKT5 KIAA1549 CACNG4 CDCA7L ARL4C TPSG1 TEP1 SERAC1 SFN SH3GLB1 LAMB2 NPY2R DGKI ZBTB11 PXN MRPS17 NCOR2 USP5 SLC6A17 GNL2 MOGS ARHGDIA PHYHIPL ZBTB41 UBXN1 SSTR3 SS18 CD300LB RNF122 WDR25 CRX PCDH10 MATR3 ING5 CFAP20 CARD14 DHX57 CD81 MAPK1IP1L HTR5A BCAR3 SLC30A9 NUP50 GRM5 SCN3B CFB TSC22D1 UBAP2L CCL25 PDLIM7 ZNF561 NDOR1 PFDN2 IFT122 NCOA3 XIRP1 CHRNA9 PRB3 ZNF77 PPIC HHLA1 PTTG1IP ACADSB SFRP5 WDR83 FOXN4 CREB1 FBXO34 SLC26A8 CLDN18 EDEM3 CHAF1A CNST TFDP1 SEPTIN4 IFT70A SNRPB S100A13 ANKRD13B TPD52L3 THEMIS2 PLXDC2 TAF1D PDS5A TRPV4 EVA1C RAB1B TMEM74B PRIM1 PPP2R5E CAMK2A SH3BGRL NLRP4 ELSPBP1 ATP6V1B1 C16orf78 ATP12A XPO5 TNFRSF13C ASPNAT PCDH11Y MED14 TACR3 TAS2R14 AKAP5 PDIA4 GLCCI1 ZNF764 SPRR4 FLRT2 IL1R1 TG LMNTD2 C19orf44 NCR3 ANKRD34A CTNS WNT6 CDYL CRYAA GUF1 TRAPPC9 TMEM100 WDR76 RAMP2 HERC1 SLC6A6 CALN1 TNNT2 ZCCHC14 PITPNM1 B4GALT2 BCKDHB NTAN1 TRARG1 VGLL1 S100A4 NOXA1 TGM3 TNXB RBBP8 TMX4 API5 S100A6 STAT2 GAPDHS CABP5 CILK1 ZNF311 BSDC1 CAPZB MIA SVOP ZSCAN9 CCND1 PKLR KRTCAP3 SLC22A14 GBF1 SOCS1 CFP NR1I2 CEP68 CPNE7 POLR3C MVD CLIP2 AP4M1 EDDM3A RBM7 EPCAM SEC31B UGT1A6 ZC3H13 ADH6 CASP9 WFDC8 RPS6KA6 IPO4 CCNF F11R MTCL3 STIP1 PTK2 FCER2 RXFP2 ORC2 ZFAND1 NKX2-3 PTGER1 KCNA3 F13B IL17RE VEGFA CIMAP2 CDKN2B AUNIP TSG101 IL10RA PRKD3 MIA3 SNX4 ADRA2C TYMP TPPP3 GGTLC2 SYT4 POLD1 TOP2A WFDC13 ZNF623 PCP4L1 FGFBP1 MTDH CNNM1 SCARF1 FBXO40 DDX46 ZNF324B HOXC8 FBXO24 LMX1A TCAP MTERF2 TAS2R38 CRYGB OPCML NDST2 GAK SHMT2 SNRPD1 DUSP26 KNG1 MYO9A CAPNS1 CACNB1 DYNC1H1 CKAP2 H1-7 TINAG DUOX1 UNC119 ZNF625 CABP4 RSRP1 TBC1D1 CCDC59 MPO NOP10 DIO3 HBE1 POGZ CELA2B B3GAT3 EMP3 MAP3K20 WNT16 SIM1 MYO7A P3H3 UBR7 SLC45A2 EPB41L1 FAM171A2 BEND3 ZNF701 FAM178B GLP1R TSPAN1 TNFRSF13B LEMD3 S100A11 MYOM3 ZCCHC9 IWS1 OR4D2 MB MRPL12 SPOUT1 POLQ SSR1 ZNF639 PYGO2 RAB5A MUC2 LBX1 CCNI FGF6 GRIN2D ANK1 IRAK1 VEZF1 BLVRB GPR173 PAK4 BARX1 USP12 GP2 DENND5B CABP2 PAPPA EXOC7 TOP1 AGBL5 ACTG2 KRT37 CENPT CNTFR PIP4K2B BABAM1 HUWE1 ITGA9 SPP2 ADORA3 SLC25A28 RAB40B EIF5B WNT3 ING1 VIM CRYGA KHDRBS2 ASB13 NDST1 GAS2L2 ITGB4 AQP6 RBBP4 GSPT1 C5orf15 FUT3 AVPR1A RILPL2 THUMPD1 NCR2 ING4 EZR IGFLR1 PBOV1 NUMB SPTBN2 CAVIN3 ANAPC5 TUT4 ZNF34 IFNB1 SLC48A1 TBC1D10C ANKRD60 SLC39A8 LMNB1 TCF21 GPRC5D ZNF343 NEUROG2 DKKL1 NOTCH3 PDK3 CHML CXXC1 PANK1 MAGEH1 COL20A1 ADAM32 ANKHD1 IL6ST NFKBIL1 SLC10A1 GTPBP1 HBZ KLRK1 PPT1 IL1RN MUL1 ASXL3 STAB2 MYO15B OR2H1 BRMS1L SSTR4 FAM3D BCAM

Column: 41419_2023_5788_MOESM3_ESM.txt--Unnamed_325
Caption: on five independent GBM expression datasets for all the human TFs [33] (Supplementary Table **S2**)  Supplementary Table S2
Genes (395): MEGF11 CR1 GSC2 RUNX1T1 KLHDC10 RSPO2 VIT ASAP2 NCKAP1 ARHGEF7 PRX ABHD14A DDX47 OPN1SW RAB11FIP4 WEE1 GNAT1 GPR35 TGM6 INTS13 SPATA31E1 KDM5C CTF1 CYFIP1 AK2 TGM4 GNA11 NCR1 STAB2 MGAT1 GNG12 DDOST CYLD FBXO38 MAB21L4 POU5F1B DSN1 TMEM92 SORL1 HBEGF NFKBIB COMMD4 B3GNT4 NCAPH2 HSH2D IPO4 CPN1 MYL11 CCL22 ADAM19 CLTCL1 SSR2 OR7A10 DTX4 SLC30A5 BATF3 SLC39A1 KREMEN2 SYAP1 ZYG11B NAP1L5 NRROS YES1 SPATA32 GPR26 RPRM PHF20 NIPSNAP3B MVP MS4A2 PAPSS2 SLC5A2 SRC CDH10 P2RX2 HMHB1 GALNT14 BCL2 PTPN12 BTRC HABP4 EBF4 ZBTB37 GGT1 PXN SCG3 PLAUR DGCR8 SLC6A2 TRPV2 POLR2E NPAS2 PON1 ASCL1 SLC26A1 ADGRE1 IDO1 PLEKHH1 KCTD4 KLRD1 B3GAT3 S100A10 NNAT CSNK1E HTR1E MIER3 ZNF169 HNF1A VARS1 RHOH LILRB5 PKMYT1 FBXO24 CRAMP1 CNNM4 BMS1 VEGFA RAI1 H1-1 HTR5A ZBTB40 EMSY PTPN1 MTA2 GYPE DCAF17 OGT TEX47 NXPE4 PLCH2 CFAP298 TBL1X MAD2L1 CCDC60 ACVR2B CRYBB2 CDX2 DBH AGXT ZSCAN32 SHPRH SIPA1L1 RAB11FIP3 EBNA1BP2 TP73 EFHD1 COMP MACF1 FCN1 DDX51 ALPP SETBP1 GADD45G PDCD1 CMTR2 CD300LB GRIK3 ADCY1 TMUB1 USP1 SEMA3B MAS1L CSHL1 GRAMD2B TMEM125 ADAM2 RNF17 SAP130 PTPN18 DCX WHR1 MYOF SLC39A3 VPS37B ADCY4 NKX2-8 PSAT1 NR2F1 ABCB10 DND1 SERPINB8 FLI1 METTL26 ADCK5 GJD2 GCA ZBTB39 AADAT ALKBH7 EML3 ATP2A2 FZR1 RHOF PHF6 XPR1 HLA-F ZC3HAV1 YBX2 ADRA1D TFDP3 CCL18 CDC34 RFC1 SHD MYBPC3 KRT81 SLC17A1 ITGB3 RHAG MPL RAB2A RNF220 TMBIM1 HDAC8 MOGAT3 PAK3 ZAN VIL1 NUP160 CEP68 BBS9 SENP8 LPO RSPH6A POLRMT CAMSAP3 DDA1 SLC26A2 ZC3H7B TMOD3 PPIL6 CNGB1 CHRNA2 TONSL SQOR KANSL2 DDC NDST3 FA2H RALBP1 ST6GALNAC5 DRP2 TLR1 LRRC37B TXNRD2 LDHA DNAH2 LRRC40 RPS16 CCNB3 ZNF317 APOA5 VSX1 FOXRED1 EEF1E1 HES6 DMRTA2 NUP88 FKBP10 HPCAL4 MED27 COPB1 CFAP46 TTC39A RMND5B ENTPD7 RBBP8 CENPI GLP1R NEUROD4 GP2 CACNA1B FERMT1 SLC2A4 TM6SF2 CALCA LRTM1 ALS2CL ADAMTS9 ZNF589 RBMS1 TNR GSAP MFSD1 CEP290 RANGAP1 SLC25A11 SNRPC TRERF1 H2AZ2 DDX27 ADAD1 NEURL1 GNB3 HNRNPDL LDB1 FUT7 PRPF40A ATP1A1 STMN4 PRPF38A AANAT CCT6B MEX3A COPZ2 SLCO1C1 NR6A1 CYP11A1 OSBPL3 EHF RRN3 SNAPC4 GJC2 ASIC5 CCDC85B TMPRSS6 KCNC2 MBD2 H2BW2 LYZL4 SPATA12 MUS81 GALM TPR TOX ANKRD46 TCP11 ANKRD54 DAZAP2 EEF1A1 THNSL1 GPHB5 EAPP AGPAT2 PTPN4 DRG2 NUTM1 SUSD4 KCNQ3 ELOB CHSY1 ACSF2 PPP1R12B WARS1 TRHR KANSL1 PEX5 C16orf78 BCL2L12 CCDC34 PRKAR2B PAX7 DOCK7 LLPH NOP14 GRIN1 TFCP2L1 THOC2 TMEM39B RARG WNT4 KLF1 H2AC4 TXNDC9 SSX1 LAPTM5 HIC2 CCIN TOPBP1 FSTL1 TEX30 RIPK1 SRPK1 MYO1D CRYGC PFN1 CLEC16A TUB PLG SOCS3 NOVA1 DKK1 SYT7 RHOG KRTAP19-3 PGLYRP1 FAM184B BPIFA1 KIFC2 ASB15 DCTN5 PCNX3 AVPR1B TBXA2R ACAT1

Column: 41419_2023_5788_MOESM3_ESM.txt--Unnamed_326
Caption: on five independent GBM expression datasets for all the human TFs [33] (Supplementary Table **S2**)  Supplementary Table S2
Genes (383): DCAF1 IHO1 TACC1 ARMC3 MAGOH GJD3 UBE2E1 TDRD3 MCRIP2 APEX2 EPN1 ATIC NAP1L2 OXER1 EMD HIRIP3 MAPK12 AMACR L1CAM ASXL1 KISS1 RHBDF1 RGS12 PLOD2 RAD50 GARIN4 ZNF571 POLG HFE BCL2L12 DDX52 SACK1D TM4SF5 MROH2B PAG1 SLC67A1 MS4A5 TM7SF2 SCOC CHRNB2 OR51I2 SEC24C SERPINB1 GAST M6PR DYNLT3 SUPT6H ZNF670 SNRPD2 NPEPL1 ADAMTS13 DDX55 ITGB1BP2 FXYD3 DDR1 IWS1 USP3 OTUD5 ABCA2 PTGR3 VPS45 TTLL3 KLF12 CFB RMND1 SLC66A3 TAF6L HES7 PKN2 CD44 LRRC75B CREBBP SLC5A5 RNF115 SCN3A LARGE2 FFAR2 TM4SF4 ZNF684 BICD1 PIGN DDX28 ZNF479 KRT2 OLA1 BEX5 CENPB STX1A RNF186 GRM1 AKR1B1 DPM1 PTGER4 RFC1 BRPF3 BFSP1 EHMT1 FOXE1 USPL1 TPO MDGA1 KCNE4 PLEK LRCH4 BTRC NPHS1 NOL9 SSX5 BYSL NFATC3 H4C4 SCD5 ISM1 WFDC5 GLT8D1 ZMIZ2 PER2 NIN BCS1L APOC3 RCC2 PUM2 CSNK1G2 ZNF280D SLC2A11 HTR3C ACTL7B SACK1A GINS4 STXBP4 SH3BGRL3 NKIRAS1 KLK11 KRT84 AGTPBP1 SLC29A1 CD7 SCHIP1 CRH BCL2A1 UBXN7 WNT10B DDX6 OSTC NLRX1 SLC5A10 CCT6A SLC4A5 KLK2 MIA2 FUT7 SCP2 NENF MACROH2A2 WNT6 ERVFRD-1 PRND LSM10 HMGCS2 NEU2 EPM2A GIP MGAT5B MTRFR LLGL2 ZC3H6 ALPI HADH PTTG1IP FAT2 TRIM52 KLHL21 DNM1 CSF2 PPP4C LAIR2 PIGR LYZL4 CHRM2 MPO FAXC TAGLN3 GRM5 DRC9 RAP2B TAL1 OR7C1 KPNA6 PPP1R3F KCTD4 MYOD1 ULK1 CKB CTSS UBE2K DPEP3 FEZF2 EIF2AK3 THBD CRYGC REN ACTG2 GRAP EXOSC2 ZYX MICALL2 PRPF19 NTF3 KRABD4 ZFP36L2 ZBED3 MAN1A2 SPATA32 ZNF18 PRDM12 H2AZ2 TTLL6 ZNF74 HRAS RAB33A ZBTB2 MAD2L1BP CYP4F12 GUCA2B BCL7A ZNF518B CNGB3 ST6GALNAC2 POM121L2 RUNX2 FASLG URI1 TNFRSF10D LAMC2 SFPQ SLC23A2 TGM1 MGMT EPHA1 LYAR GALNT8 BRWD1 ZIC2 CARD10 NPY LCN2 DYDC1 FHDC1 SIX3 TBC1D17 TBC1D24 MIER2 PRX SYCP1 ZFP64 GUSB SP140L KDM4B FXYD6 WDR93 AGR2 VEGFC ZNF710 CNDP1 ITGAM TUBGCP5 FCHSD2 HCRTR2 NDST3 METTL16 LGALS1 GPC1 C16orf46 POU2F2 DUSP9 AHDC1 PROZ CSNK1A1 NKAIN1 BANF1 CSF2RA HDAC11 SLA UXS1 MED24 DHFR STK10 KIF1A RNH1 CCDC69 RRP9 NSD2 LGALS13 GSPT1 KIF9 DHX34 CEP76 RBM22 IBA57 DNA2 ORC5 HTR5A TEX44 TMEM40 GRM4 CACNA1A PAXBP1 RPS6KL1 SASH1 FAS SLC5A7 WNT1 LCOR PTGIR NBEA VSTM2L PILRA SHANK1 CACNA1D SCYL3 MEAK7 GABRE AFF3 PDLIM4 ECE2 ZCCHC14 COL5A2 CD81 ORAI2 HLA-DOA TLR5 VIP ENPP3 GRK5 SMC6 TKTL1 LGALS8 MYORG ZNF589 PI4K2B TNNT3 STAM2 SLC35D1 C3orf18 MRPL12 PDCD2 GARIN2 CAMK2G FBXO40 EXOSC9 SMCP NIPBL TENT5A TSNARE1 PDCD1 KATNB1 MMP24 COX4I1 SVOP ZNF462 NDUFB11 NLRP10 NECTIN1 MBD5 EVI2B PRICKLE3 LSM5 TBX10 KLK1 MTMR4 ITGB6 POLD1 NOVA2 CDC25C HACD2 USP22 SERPINA1 GUCA2A RPL22 PATE1 SCAMP1 AVPR2 MRPL11

Column: 41419_2023_5788_MOESM3_ESM.txt--Unnamed_327
Caption: on five independent GBM expression datasets for all the human TFs [33] (Supplementary Table **S2**)  Supplementary Table S2
Genes (392): MSH6 NLRP8 SOX9 ATP6AP2 MANF MSN PDIA4 ZNF670 UST TLR6 ARFGEF3 SSH2 GIGYF2 ISOC2 FAM151A LMBR1L IGFN1 CCDC136 KMT2E APOBEC2 SPTB PRRT3 FFAR2 SPEM2 SLC30A2 CT83 GAPDHS PKLR CLASP1 EPB41L3 ZNF460 MAP4K4 NIP7 RREB1 DCK ATP2A3 GRIN1 MRFAP1L1 NTRK3 ZMYM2 RHBDF1 SERPINB9 INTS6 RAC2 NEU3 PPP1R7 HSPB6 GLI1 SMCHD1 LILRA5 BAX BCL3 MARVELD1 CRYBB2 TNFAIP3 CERS6 UPF1 P2RX1 CXXC4 APLP1 LILRB3 CPSF6 SLC1A5 GDF15 HOXC5 KIF1A SLC17A4 E4F1 C16orf78 TUBGCP4 SFSWAP PLEKHO2 CPA1 DPT IL13 KRT74 TRAPPC9 TNFRSF13B ANKRD6 KRT37 SPATA31E1 ELOF1 TRIM67 NAP1L3 SFPQ DYDC1 UGT1A6 TSPAN5 RARB WNT2 ZC4H2 RORC LARS2 SPIB SP4 DHTKD1 NCOR2 MORC2 MRGPRX4 RSPO3 SCN3B DDX23 GBGT1 AKAP6 NAGPA ZFYVE9 HABP2 BDH1 ASB4 ACOT13 PRPF6 SAT1 CRYBB3 VKORC1 C20orf141 MUC15 CEP57 TMEM39B TBC1D31 TEF NPTX1 LDB1 C5orf22 NIPBL KLHDC3 MSH2 TNS2 KRT82 PTMS PANK3 KRT33B SLC6A4 CYBB NCAPG2 PTCRA FANCM NPAS1 SLC22A2 TMEM161A SERTAD3 BTAF1 SLC26A1 KRTAP5-8 ARL3 DNAJB8 PUS7L LRCH4 TNS4 FEV ZNF276 INTS13 YTHDF3 PPP1R3F HOXD3 F2RL1 SCIN PRMT2IP TET3 GZMM PSMD14 LRRC14 NOS1 GCKR GPR84 STX4 NAMPT AKR1C4 CCNT2 FSCN3 SRGAP1 WDR24 LIF LRCH2 ZNF205 RNF186 SPTBN4 NEUROG3 SLC18A3 NLGN3 RFC4 HCRTR1 TFPI ASRGL1 PSMD9 TRPM5 RAX GLS RPS2 THAP9 RGL4 UBE4B DRC12 SPATA32 XPO1 IL17RC WDR77 SGSH GRM2 UBA52 SELENOS VWA7 RNMT B4GALNT3 TNFRSF25 MTMR9 C16orf82 WNT7B CACNA1E VCP SLC4A7 COX6B2 TBX2 HS2ST1 KHK DNAJC10 RGS1 SLCO3A1 MAP3K7 PAX8 YJU2 TRMT61B MYF6 PI3 NXPH3 ZFHX2 CP ZMYM3 RCN1 ADAM11 MRPL44 PKP3 SLITRK2 ANKRD24 SULF1 NLRX1 VEGFC JMJD1C KLK2 SMYD5 GATA1 LTBR MROH2B LILRA3 LEAP2 DERL2 RCVRN CYFIP2 POLB NUCB2 CEP164 SCAF4 HFE PIGR TESMIN CALN1 SLC6A13 UBE2N ITIH1 SLC66A2 CCDC181 DOCK3 SNN SLC22A9 KLK14 BIRC7 CHRNB2 PRX SOCS3 NUP214 EOGT DLX3 CDK5R1 PSME3IP1 GRM7 ACTN1 PDCD1 BRSK1 EVI5 PDE6G ITPK1 TNP2 ECEL1 HMOX1 SMPD3 SULT2B1 CDC42BPG FGD1 JCHAIN RARA GAPT SSTR2 CDKN1A PDE4C EIF4E2 INO80B NDUFB9 ORC1 LARGE1 JPH4 FAM241A NUP43 ARR3 ZPBP YPEL1 IL4 NKRF COX15 BLK TSPAN6 FBXW9 PDGFC SAMSN1 LHX5 SOX21 SEPTIN4 STX6 GLI4 RHAG SLC16A3 AKT1S1 ETS1 GFPT1 ARMCX1 CIMAP1D ABCA4 ADO PRG2 CSN1S1 AKAP13 SMG7 REV3L CYTH1 CHRNA3 PPIL2 KCNAB2 COG4 SERINC3 UBE3B RIPPLY2 GTSF1L PARD6G NETO2 CTRB2 MTX3 MMP19 ZNF12 PKP1 DNALI1 EPN3 OTUB1 MOS KLHL40 GFPT2 KIF12 CRB1 PRSS33 RASGRP2 SRSF7 SPAG6 TTC22 NOL10 ZCCHC4 YBX2 CYBRD1 UFD1 RAPGEF1 IRGQ NCBP1 HDGFL3 MAB21L4 HCN4 RASA1 CACNA1H ABCB7 RNF40 STRIP1 RAB20 RAB3IL1 SERBP1 AGTR2 SERHL2 ALDH1L2 ARRB2 KBTBD6 WNT5B BID EML2 FOXO3 TBATA NYX SYK GTF2E1

Column: 41419_2023_5788_MOESM3_ESM.txt--Unnamed_328
Caption: on five independent GBM expression datasets for all the human TFs [33] (Supplementary Table **S2**)  Supplementary Table S2
Genes (394): RSPH6A GGT1 SMR3B AGRP KRT36 KLK12 ST3GAL2 GNG13 INA NFATC1 HCLS1 CLDN18 ILF3 SMCP ALDH5A1 RRAGC FAXC PRSS1 ADAMTS13 CFAP74 B3GNT5 YWHAB PKN2 SELENOW GNPTAB DIS3L NECTIN1 LIPF GJA3 RNASE3 ASPM E2F1 RBBP4 CEP41 DCSTAMP DEFB118 MAP1B ATP2A2 CTXN1 ATF2 DOCK7 CBLL1 ENPEP SF1 NEUROD4 JRKL MINDY3 RALB MKNK1 DUSP18 IL1RN SPAG6 TMT1A IQCC HAND2 LYPD6B TEKTL1 ITPK1 GFRA3 COL11A2 LAIR1 GPR162 GRIN2D PRKCG EPB42 CDK19 GPR85 SLC13A5 CCDC14 C3orf22 KIAA0586 ATP6V1B2 RNF175 NXPH4 CD200R1 IL4 AHCYL1 CA3 CNN1 DDX18 ICOSLG CACNA1F DOT1L SLC6A15 ASB12 CMTM3 ZNF589 OGFR TRIAP1 CRYGC ZC3H12A ZFYVE28 RBP2 HACD3 HES6 NUP214 UNC13D PPP4R3B MCCC2 IQCF6 NCF4 F13A1 ABCB8 FAM168A PARP12 SERP2 LDHB NPEPPS RSPRY1 PTPRJ SCN4A LIMD2 KLF16 AGO4 WDCP RUNX1 SPTB MTHFR FOXD3 KLK15 H1-3 MEF2A CPEB3 KLK14 PPP2R2D GHRH FATE1 YOD1 MRPL22 LIMD1 NDUFS7 DNAH8 SUN1 ELOC BICDL1 HRC FUBP1 TNFRSF10D SH3BGRL2 KCNA2 ARTN KDM4B LIPE CSN3 CNTN3 POLR3A NPTN PLIN5 CEP72 MAGEA10 C6orf62 LHX5 PPP2R1A ZNF444 EIF2AK2 NRF1 CNOT10 ROPN1 TRIM31 DNAJB13 FBXO34 PRDM16 CBFA2T2 ELMO1 DSC3 PIAS4 SERPINA4 COQ8B SLC30A10 FAM167A EVPL RNF8 NPAT MAPK8IP1 DUSP19 ZER1 PRDM2 TACC2 ZSWIM5 OVOL2 SPATA19 P2RX6 MFN1 RUNX2 DIAPH1 COX6B2 IL16 TNNI2 ARSD UBE2Z PURG EWSR1 MYL1 EDN2 DYNLT2 YPEL2 SIM2 DIO3 ZC3H11A TULP1 GKAP1 SRSF4 SLC6A2 ANXA4 ST13 AGAP2 LRRC75B ASF1A PTPN4 RSRC2 SPMIP5 SP1 CCDC6 SORBS2 APBB2 RGS1 PDIA4 SP100 FGL1 FRZB PCDHB16 BCL6 SYN2 RTEL1 SLC39A6 BCO1 KLHL25 GCKR H1-7 CETN3 NEUROG2 TIGD1 MOV10L1 GRIA3 FGF16 TTLL10 NPPB RPS9 KIF23 BBS10 MED14 TGM1 RIN3 UTP20 COL20A1 HAS1 STAG1 CDKN2B CD55 S1PR4 MAF1 TMEM92 KCNA6 GLRA3 ELOF1 EPPK1 CETN1 TSGA13 CNGA4 MAP2K7 XPO4 TSPYL1 GYPE EOGT GRM8 SURF4 CLDN3 DYRK2 ATRX DLGAP2 FMO4 PANK4 WDR48 PHF2 TRMT112 TRMT1 FCN2 BUB3 COL1A1 CYP3A43 KRT84 PCDHGA3 FEZF2 RIT1 SYNPO2L TIMELESS ARHGEF11 ZNF609 ZZEF1 ATF6B UBE4A INSRR GPN2 MSS51 NOL9 FFAR1 FXR2 PMP22 NOVA2 SPRED2 WNT7A RAD18 P2RY2 PUS1 IGSF8 TMCO1 KIF18A PTPN5 ZNF160 TMEM270 SIPA1L1 TIAL1 MAN2B1 GAST RBM15B DRD1 H1-4 MOGS ATAD1 COG3 SLC7A4 ALDH6A1 FCGR3B STXBP3 WDR12 EDEM2 MAPRE3 RHO UBAP2L ASIP KRT31 RIPPLY2 ITGA2B HRG CCL2 ZZZ3 EIF2S3 SPRR1A SMPX SOX6 POLM RBM42 SRBD1 UBXN6 ITPR3 IL2RB FGF8 DDX28 FEV NUP37 CHPF RASA2 MMP19 ZAN MYL7 GSTA1 RAB34 TMEM95 CLEC7A NTRK2 GCAT OR4D2 FXYD3 P4HA2 DUSP11 DCST1 HROB ENC1 GPR135 HOXB5 GLYCTK LGR5 CLASRP NEDD4L C16orf82 NEMP1 HNRNPM PAXBP1 TNPO3 C1QA SULF2 SLC22A14 P4HA3 CRISP1 AMMECR1L LGALS13 RNF133 NUDT16L1 CAPN11 NSD2 SERTAD1 LMNA SLC10A3 NRGN

Column: 41419_2023_5788_MOESM3_ESM.txt--Unnamed_329
Caption: on five independent GBM expression datasets for all the human TFs [33] (Supplementary Table **S2**)  Supplementary Table S2
Genes (370): RPS28 LRRTM2 CARM1 SOCS3 TUBGCP2 SARDH SLC22A7 WDR76 HBM PTPN5 RPAP2 STAT3 ACTL6B MYOM3 FUT5 ANK1 RNF24 SOCS1 MED24 YARS1 NOL8 HMGN4 MT1HL1 SKP2 RECQL C6orf120 SENP2 HAVCR1 TCN2 OVOL1 IDS CACNG8 MTMR4 TUT4 TNXB RPL3L POGLUT2 SCNN1A SNX18 MED17 STMN4 PLAU PKD2L1 VTN TP53AIP1 EPYC CCL8 RAB20 MC5R ZFTRAF1 TACC1 DENND5B GSTA1 ST3GAL5 FNDC3B H1-6 ERBB3 EDN3 GP1BB SCEL MS4A15 DUSP8 ARF6 TTC17 ADAM30 CNNM2 TMC2 CDX1 PIK3R2 FAM234A CCS FASTKD5 HVCN1 NFKBIE ZXDC MT1X ZNF821 BAZ1B ANKRD49 GGCX GBA3 MDC1 CARD14 TMEM222 FERMT1 CD1E IFNLR1 KIF2A C4BPB TAOK2 RARA CXCR5 BMP1 CACNA1I TACR1 FAP CENPV SMARCC2 CIT KRT85 GHITM KLK4 SLC75A1 SERPINA9 ZNF768 MYO1F ADGRF1 TIMM8A IKZF4 TNK1 BCAM CLCN7 MYO15A PAPOLA PRPS1 CTTNBP2NL CCDC6 WNT8B MICAL2 ZNF785 CSF2 GPHN DHDDS BLZF1 ZNF106 BRF1 PPP2R5D FKBP6 ZFHX4 CRP CALCA NCAPG CRCP PIANP GTF3C4 MGAT3 DNAJC11 SLC34A3 YWHAH EPB41L1 PTPN14 UPK3B USP28 LHCGR MTPAP C1QBP KIZ H1-7 BCORL1 THRAP3 BET1 LHFPL2 GUCA1A OR11A1 TFAP2B CDHR2 CEP55 CSRP3 CNTNAP4 PLD3 COL27A1 LLGL1 SLC2A4 PON1 LYST CDK19 PLEKHG4B SLC7A4 ZNF672 VPS13B ABCA4 NECTIN1 KRT40 ZDHHC18 KCNA10 SOCS7 LRRC56 PTTG2 GCM1 AMPD1 ZFAND3 DNAH3 GDAP1 PIGR SERPINB13 PLEKHA3 S100B ZNF77 H1-1 CACNA1G RASSF4 SNX6 ARID1A SMC1A TMEM138 KBTBD7 ADAP2 H2BC14 LTBR MSS51 NPPC RPS24 MYH9 CD58 PES1 PAQR4 PPP1R16A SRC USHBP1 CNR2 KRT1 NUP133 FHIP1A KATNBL1 DGKI CERS3 MLF2 ATP2C1 SLC25A43 TSPEAR UBQLN2 CELSR1 IGF1 SAXO6 DPYS GFI1B HSD17B2 RPS14 EPN3 SEC61B FKBP15 SNX4 PDIK1L ABR TTC36 PRSS2 RNASE6 TMX1 MAPK1IP1L DDAH1 SVIL HSD3B7 ITGB6 ZNF133 GPC4 NFKBIZ GGA1 ATOH1 BCL2L15 SYK NSL1 TTC39A SIRT7 PIP4P1 TSPYL4 GYPB CEACAM7 RFX1 KAZALD1 TFAM GCN1 TSPYL6 RUNX1 SLC37A3 HPX NEUROD6 TESPA1 UNC45A FLYWCH1 ITGA9 TP63 IL4 POLR2D ZSCAN20 UTP20 CCDC120 TEKTL1 NXT2 DSC1 ADO IVL EPS8L1 KRT81 MAT2A FBXO44 FAM222A NPFFR1 TOX3 PDE4A CA12 KCND2 MATR3 KRT4 BRINP2 CD8B TPSB2 SIAH1 FCHSD1 SFT2D3 TCF4 C5orf15 SEC61A2 ZNF333 CDA MTMR3 CHGA OTUD4 METRN ZNF280B MYL3 LMNA ACTA1 GJA8 CCNP HMGCL DICER1 MGAT1 HMGCR TMEM186 GDF15 NANOS2 USH1G RILPL2 GPX2 YJU2B DUS2 SPTBN2 BTBD2 XPO1 UROC1 EVI2B GARIN4 CTTNBP2 IL2RG MUC13 SMNDC1 RRM1 TPP2 TRPV3 SPMIP5 SLC35A3 MMP14 NFIC NSF SLC4A7 GGT1 PAX8 TAPBP TOP3B NR1D2 NXPH3 FAM47B FGF23 ACVRL1 ACBD3 G3BP1 ETS1 C3orf62 FAM131A AKR7A2 AGRP POGK ATN1 THRSP MRM2 NASP SETBP1 NPR3 HHEX DRD5

Column: 41419_2023_5788_MOESM3_ESM.txt--Unnamed_330
Caption: on five independent GBM expression datasets for all the human TFs [33] (Supplementary Table **S2**)  Supplementary Table S2
Genes (382): IFT22 SLC6A7 TFAP2B TSPAN1 GCKR TTBK2 PIP4K2A CYTH1 NFYB GJA5 PRCC USP44 KLHDC10 PPHLN1 DNAJC16 RNF126 GTSF1L GUCA2B ZNF589 G3BP1 SNX2 HOXA11 OR12D2 TPT1 HCRTR1 VKORC1 OVOL1 NET1 TSPAN14 BRAP NDOR1 ARHGEF16 FGF5 HIC1 CST5 EEF2 KRT31 MYO1G OR51I1 BEX1 IP6K2 SCUBE1 INPP5A SLF2 ZZEF1 ZNF804A FCGR2A TMEM120B EBP PIP5K1C SMC5 NECAB2 SLC23A2 WASF1 DUSP9 LRIF1 LRRN2 GNA11 ADAM18 UBXN7 CDC34 TES STAB2 MAP3K11 TONSL TLR5 ARMC1 TERT HYAL1 POLDIP3 VMA21 FAM170B TELO2 PIGB MTA1 CMA1 ADAMTS13 NEK2 IPO8 NDRG4 MST1R IL18BP TYMP CDH3 MRPS14 DYRK1B RSU1 SSTR3 PSG9 MSL1 TRIM17 TMEM259 POLRMT ASMT ARFGAP1 CCDC8 RTN3 ECE1 GARIN3 MMUT MYLK CHD7 ASPG ACACA BCAS2 S100A7A ZC3H11A AQP3 ARHGDIA NOX1 CLNS1A ZDHHC8 SPMIP8 CBY2 CEP290 ZAP70 HOXB5 CDK13 NXNL1 ZNF280D ZBTB24 RHO FLRT1 GPAA1 EEF1AKMT2 UBA5 SEMA6C TBXAS1 NIPAL2 RAB30 CFB TRPM6 NACC1 PDE7A C11orf71 PALS1 PRSS12 TBXA2R TCHP ALDH4A1 FCAR SPAG11B OAT DNMT3B HSPB3 AKR7A2 CPAP HTRA2 GFRA2 ELF3 PGLS BSPRY KCNK5 ACOX2 SMPD3 PSD2 NR6A1 KRT6B OLIG2 U2AF2 GATA5 DNAJB14 CNGB3 GBE1 EVC MYDGF ACSS3 IL17RE ZHX3 RRBP1 NUF2 HTR4 IRS4 TNKS2 LHX3 MYCN OXT CHCT1 EVPL HCRTR2 RTTN STAT5B CPNE9 BCAT2 SOS2 RADX HBE1 STXBP1 KLHDC7A TMCO2 TANC2 SCN7A TNR NLRC4 MAP2K1 ZNF236 IGLL1 ZBTB44 MED27 CYP4F22 TJP3 TWSG1 CELSR1 CCL16 FBXL20 HTR3B NCOA3 TACSTD2 WDR88 KCNJ10 NUP160 SYNJ1 KCND3 TSTD2 RBM15B ACTR1A FBLN1 ITCH RHOG FCGR2B RSPO3 GATA3 IRGC P2RX4 VAMP5 KLKB1 TMEM102 SLC9A3 GRIP2 TMBIM6 SCAMP5 UTP6 ZBTB14 CPVL ITIH1 JAK3 MAP3K7 EPS8L1 RFX1 BEND3 PLOD1 MVK SSMEM1 DIP2C APBB3 CDC45 ARMC8 CCAR2 ODAM PIP MAN2B2 ABCF2 ATAD1 POLE4 SYT9 TNNI3 CNFN ZNF682 RICTOR CALR GCG ADAM19 CAMK4 YY1 PRAMEF10 SMIM7 GBX2 CST7 ZDHHC4 SLC4A3 KRR1 SSNA1 HOXD9 NOP53 GP9 RNF43 SNX21 NKX3-1 MMP11 TEAD2 CTAG2 NPHS1 GALT KAT6B TP53AIP1 SOCS3 ALDH1B1 KIAA0040 CNR2 KLHL17 UCP3 MAP3K10 GPR45 FLAD1 LY6G6C LACRT ELAC2 ATP2B2 CHFR KIF3C NFYA USP3 CTSG ICAM1 SLC43A3 EP300 DOCK8 SOX1 BOD1L1 CYREN KCNC3 CACNA1S XPNPEP1 SLC71A1 AKR7A3 DNAH17 FNDC3B ZNF324B ACE COL11A1 PRICKLE3 NHERF2 DTNB FAM107B FAM117B CD180 ALPP SHTN1 NGF F2RL2 GRIN1 LRCH3 SRSF4 CSF3 SRPK1 BTBD16 C2orf68 PRPSAP2 ATP6V1G1 YTHDC1 ADRA2C ATF5 IL36R CSMD1 CHGB AMACR MYL2 SFTPC EPS15L1 SHQ1 HAT1 GLS2 RARS2 MBD1 CAPG PADI3 RALGPS1 CIITA RBM15 NPR1 GZMM TSEN34 MNMIP1 BSND CALD1 EPN1 TMEM207 MYO3A FKBP6 C5orf22 SNRPE DOCK7 UBTD1 TAB1 KDELR3 IL16 MAP2K7 CELA2A LSM14A SDK2 RAB3A CORO7

Column: 41419_2023_5788_MOESM3_ESM.txt--Unnamed_331
Caption: on five independent GBM expression datasets for all the human TFs [33] (Supplementary Table **S2**)  Supplementary Table S2
Genes (372): UQCRB COL19A1 OR1F1 ZNF267 MOV10 ITGB7 NLRP2 OIT3 KDM3A THOC6 CASP6 MAP3K11 TCF20 EPB42 WDR44 BAIAP3 NDOR1 FPGT GCGR PATZ1 REPS2 IFNA6 EDDM3A MROH2A USE1 DENND3 CAP1 HDHD5 AIMP2 THPO TM6SF1 ELN ALOX15B HECTD1 HIC2 EIF3I POU2F3 BBX EIF4G3 UAP1 TFAP2B FAM20B SGIP1 HCRTR2 PDE8A SLC48A1 MRS2 POU3F3 CDK5R1 COL2A1 NCBP2 C11orf24 CDCA3 PLEKHF2 USP8 ACOD1 AMPH PLCB1 STXBP1 CST8 SMIM14 TTN CNTFR IGFBP3 C5AR1 MAFK CACNB1 PGAP4 TBL1Y NTRK3 ATP2B3 SNRK HOXA2 LRP1 JARID2 IGL CYP11B2 SYNPR DUX1 ARHGEF1 TGFBR1 CUZD1 BSDC1 NID2 EPB41L3 TBC1D9B ALOX5 NFYA COQ5 RBM42 POLG HSD3B7 RAP2A DERL1 MAFF DHX34 WDR77 ESRRA PIGB GMEB2 DPEP1 PAPPA2 PAGE4 ABCB11 TP63 CARMIL2 SLC39A5 BRMS1L CASZ1 SULT2B1 LOXL1 KRT76 CHRNB4 PTGDR2 ANKRD34A CPNE6 LIMS1 AGR2 ELP1 PSD SPATA32 CYP21A2 ZMYM3 SPMIP8 TMEM259 ACTA1 RHBDL3 PSMD10 CSNK1G1 SNCAIP ZNF425 EFNA3 SLC30A2 DARS1 ZBP1 KIF1B FGF18 IL17RE CST2 RAE1 PRR18 CEACAM1 NOL11 GGCT FSCN2 APOBEC3B IL21R CAPN2 PTCD3 TAF5 BMP1 SPATA31E1 ALAS2 CRYBB2 HSD17B2 ZNF804A PLA2G3 TP73 KSR1 ABCC1 BCL2A1 COL5A2 BTN1A1 PRR3 DUT POMK PPP6R2 DACT2 LGALS3 TNFSF12 BICDL2 S100A4 AAK1 LAD1 FCAR ZBTB7B OR1D2 SGTA TMEM167B LTN1 LARGE2 SLC22A11 VMP1 SCN8A BCL11A CLDN3 ALDH3B1 SKIC3 ZNF71 PAIP1 HMGCS2 KCNC4 CAMLG IFT74 NUMB NDC80 NSUN6 MTFR1L DIABLO MYOM3 SLC25A37 C6 PSPN BAZ2A CCNJL ZNF219 ZNF22 AQP6 SLPI NOCT EFNB3 ZSWIM9 NTAQ1 NTN3 FERRY3 KLF9 APOA1 PLAAT2 FBXO5 KDSR DUOXA2 PFDN4 ADNP2 NFIA PIANP CD163 CFAP74 GOT1L1 SAT1 SLC28A3 SPDEF LRRC20 PRMT8 PUM3 ACSM1 ESRP1 SEC24D UBL7 NOS1 ATP2A3 MAGEC3 KIAA1586 RUVBL1 FUZ TGFB1 TSACC RBBP6 SLC12A2 CFAP276 MAP3K10 ZNF300 H1-1 ADD1 SYNJ2 DDX18 DDX28 IFITM3 P4HA2 APBA2 DOT1L ANXA9 RAB34 STAB1 SERP2 PDHB TOR1AIP2 CFB KCNA2 KLK15 MAPK8IP2 RFC5 PKP1 ASMT MPZL1 NYX MYOD1 PSMC4 SPPL2B TROAP SLC30A3 HYAL1 SECISBP2 GATA1 TLN1 SLC5A7 LYN LYSET SOS1 RTCA ATP1A1 TMPRSS4 RHBG LPAR2 FOLR3 FUT7 ZSCAN21 CYP3A43 CTSE RAB1B TP53I13 RHAG GIPR PDZK1IP1 SAMSN1 PAX5 VPS54 DOK4 MYO1C KCNC3 SARDH AKTIP FAM174B AR CIMAP1A FYB2 FSCN1 ERCC3 AHSG TRIM31 CTXN1 ADH1B SLC45A2 ZC4H2 SMYD5 SAMD10 PRKD2 RBM25 TCP1 PELO KIZ LRP11 CLPTM1L KLK3 MON1A EIF2AK3 HEATR5B GPBP1 SLC23A1 TPRG1 PNMA3 SPINK2 NGB SF3B4 MUSK RRP15 SRSF1 DEFA4 GRIN2D CDKL2 NBEA ATPAF1 IRGQ MINK1 SCAPER UBXN2B ADAMTSL2 GTPBP3 RHNO1 TRAPPC11 FBN1 LILRA5 ZFP2 NRAP SYNM KIFC1 ADGRB1 HHLA2 CRYBG2 C6orf47 MT1G COMMD4 FGFBP1

Column: 41419_2023_5788_MOESM3_ESM.txt--Unnamed_332
Caption: on five independent GBM expression datasets for all the human TFs [33] (Supplementary Table **S2**)  Supplementary Table S2
Genes (381): TMCO2 EHMT1 PCDHA5 SMARCC1 OTUD7B ARVCF GJA8 DDX19A IL31RA BCCIP FNDC3B MGAT1 CYP4Z1 TPRA1 GLRB TMEM106C TLR2 CD3E PIGO TFG PPP2R5E TSPYL4 FOXN2 PTCRA HTR7 CEACAM1 MVK VEGFD HYI HHLA1 BAZ2A BSND MTHFR APOA1 COMMD4 FZD3 CACNB4 PPIP5K2 SHKBP1 CELF3 ADAMTS7 IKZF4 CMTR1 COLGALT1 CCNA1 ADH4 TAMALIN GNPTAB WFDC8 S100A10 KCND3 TRIM27 RGS6 RP2 DAZAP2 TMEM70 L3MBTL1 IRS2 UNC5B CA9 CYLC1 CBX1 GFM2 ZIK1 ANP32A FOXA2 TMEM184A B4GALNT2 EPN3 FTCD SLC6A13 SCNN1B KCTD14 CTSG CDX4 RELA DMTF1 GPR143 DDX52 NUBPL SLITRK2 WRN ELP3 FAM3A HAND1 TCP1 SP140L CACFD1 ZNF587 DPYSL4 GLT8D2 PSMD11 GTF3C2 SPN COTL1 PARVG CBLN1 VPS37C MYO1D GFRA4 ROBO3 VPREB3 IFNA2 SSR4 SP7 CACNA1I UPK3B KLHDC1 FCER2 TRIP10 OR1G1 RTKN2 PPP3CB MRPL38 FEV MYL7 CCIN TLK2 GCK PHYHIPL TXLNB TBL1XR1 HYCC2 BCR CLEC4M SBK1 PAPOLG NOX3 ANKZF1 EDDM3B MME P4HA3 KCNH1 SH3GLB1 EMC1 ZNRF4 ARFGAP1 TYROBP ANKRD17 CCHCR1 PSMB2 STX10 ZC3H11A GAB4 TRPC5 SMAD4 VIPR1 MRC2 FPGT ATXN3 PYY PARD6B PCGF1 ZNF304 MAS1L TBX4 ACOX1 TMPO CCKAR CFAP410 GPR27 KCNAB2 BLMH RAE1 ABCA2 DNA2 ADISSP MAT2A UCMA PRODH2 AHSG MND1 DLG5 DYRK1B NDUFB8 TCEA3 PALMD ZNF576 GET1 GANC PNISR CLDN6 CRYBG2 CYBC1 TRAPPC8 FN1 UNC93B1 TRIM25 SPINK5 BCLAF1 ZNF10 MS4A12 RPS6KA1 TOX3 STKLD1 INSIG1 DDX55 NAT14 KREMEN2 KHDRBS2 ARHGAP24 FCER1G P2RX1 PRSS1 IL22 STRN DIRAS3 TLE4 CDK12 ADGRG1 NCAPH2 BPTF CFAP126 HCAR1 CHPF2 CSMD1 KDM4C FAM53B AMN1 IKBIP ADAM20 KCNJ6 TRIM56 ZNF112 BEX1 ZNF783 CST8 MAGEB1 CST1 ATAD3C BICD2 PCYT1B HMX1 FXYD6 C1orf116 MBNL2 GRIN1 ITGA6 EGR4 LRRC41 SERPINB12 TCF20 N4BP3 SLC71A1 BEND2 CDIP1 GFI1 TAS2R4 GRM3 CAB39L NRL TAGLN NUF2 ZNF346 KLRC3 PLA2G2F AVPR1B ANKRD53 CARD14 KRT81 UPK1A PCDHGC5 IHO1 MAGOH HBZ TRIM4 CWF19L1 PCDHB10 SMAD2 PRDM2 RFC3 GPRC5A GNB3 MEF2B EDN2 GET3 SLC5A1 MYOM1 MYNN POLR2F ZNF175 HRC GMFG NPR1 TRPV4 SLC52A3 TKTL1 SMG6 TACSTD2 ATPAF1 TIGD5 TFEB IL3RA UCN3 CABP2 CACNG1 EFR3A ASTN2 ARFGAP2 EPS8L1 PRSS3 IL22RA1 TBXT ZFP14 FDX1 CARMIL3 FBXW9 TIMP3 BPIFB1 DDC MAST4 LY75 OR2C1 MPZ HERC5 RPS6KA6 TNMD RAB11FIP4 ARHGEF16 SERPINB1 SLC23A3 CCL21 TNK2 RNF144B PIAS1 FUS LILRB5 ULBP2 KCNA1 PNPLA2 ACSM3 NOS1AP TSKS ZSCAN9 PITHD1 FBXO11 ASNSD1 TNIK DDX49 KLHDC7A ZFHX3 GPR135 SLC6A7 SNRPD1 MYOZ3 CLINT1 SP1 SNRNP35 NGF FSCN3 DNAJC5G SURF1 CCDC177 CRABP1 FXYD3 CNTNAP1 AGFG2 PIK3CB SLC8A1 ANKS1A CENPU TBC1D10C ERGIC1 CALR SPRN RGS14 CRACDL SPATA31E1 ZSCAN10 REPS2 KCNE2 EMILIN1 PROKR2 RPRD1A MAP3K5 USP33 RBMXL2 WRAP73 OR1I1 FBP1 TRMT6

Column: 41419_2023_5788_MOESM3_ESM.txt--Unnamed_333
Caption: on five independent GBM expression datasets for all the human TFs [33] (Supplementary Table **S2**)  Supplementary Table S2
Genes (374): IGL IFNA8 CRTC2 KCNA4 DNASE1 NCOA5 ENPP7 APOA5 ORC4 CYP3A4 KRT3 SEMA5B KNTC1 RBM47 ELFN2 TLR1 MTERF2 AGAP2 BZW1 PDE2A ASPH GART C1QC THAP1 RNASEK GPR15LG SPMIP5 CCL23 CXCR6 PCDHAC1 DDX6 LIMD2 AVL9 KLK2 NAGA AKR1E2 PKN1 SPEG SLC10A1 PSMG3 METTL27 SEPHS1 ELOVL1 CYP4F8 SERPINB3 MMP16 KLK14 CENPQ GOSR2 CALCA COQ10B SYNGR1 GNB5 P3H1 FTO GNG7 KYNU NUP155 TMEFF1 TRRAP C3orf22 BIRC7 UBE2H CHRNG LGR5 RAB40AL TUBGCP2 XYLB TRIP10 NCR1 PKD2L1 HCRT ACHE OTOF CASQ1 GORASP2 CLSTN3 SMARCA1 NRAP GLS TCEANC2 HTR7 AASDHPPT GPR21 CFI NTRK1 PRRC2B ZNF200 ADAMTSL5 OOSP2 PAX4 NFKB2 FUBP1 CXCL9 MUC2 FZR1 S100A11 MYADM DNAI4 CA1 P2RY12 HBE1 NMUR1 NOBOX GDAP1L1 PROKR2 SACM1L SH3GL3 ORC1 YBX1 TARS3 CACNB1 DNAJC22 ADIPOR2 LIN9 GPM6A MXRA5 RAB3A TAF11 LZTS2 FOXC2 FASN TMEM74B RAB1B CELF3 TFAP2B RASAL1 ASIC3 TERF2 HTR3B PGRMC2 CEP164 PTGR3 NPBWR2 MIEF1 OLFM1 GCNT3 C2orf68 KLK7 TCF7 NOL4 ATXN3 UBQLN3 PSMB4 ZNF25 RPS6KA5 PRKCZ DIO3 HS3ST6 ZAN ITGB4 RAB8A ZMIZ1 HMGCL B4GALNT3 TUBAL3 FCER1G ARHGEF16 TSR2 RAB29 BCL2L1 RAPGEF4 CEACAM6 SLC38A10 DDHD2 NUP54 APOL3 CYP4A11 N4BP2L1 SMAD5 SERPING1 LRRC20 CTNNBL1 STRA6 MAP3K11 HTR3C GRM7 PTBP2 STX7 RFNG RSPH1 HDHD3 NPPA RRAGC ADGRF5 CCL27 RALBP1 ATF2 OGFOD3 MAPK10 KIN CCP110 CYP4F22 SLC35A1 GSN DDRGK1 BICRAL ELF2 CCDC85B DAO FBXW2 KRT6B GPR32 KLF5 RREB1 UAP1L1 KLK15 ASPG SLC6A13 SSX1 COL6A1 MLX ACVR2A TUFT1 RBL2 ASIC2 ARHGAP11A FCAR HNF1A EIF1AX XDH RNPC3 MZF1 STRIP1 LRP4 KCNK1 SLURP1 SPACDR GPATCH8 SCNM1 YWHAQ CHST1 CCDC171 FOXN4 GPR68 HSD11B2 TBX6 DNAH3 MROH2B CCDC177 CDCA7 PNLIPRP1 SLC17A4 GPR39 NR1I2 SAG ARPC1A NGDN SYT17 SLC16A3 CASP1 FAM187B BEST2 SRGAP1 LPXN SMIM8 GMIP TNPO1 SLC5A2 PTGER1 QTRT1 KRT83 GAD1 OVOL1 BTG4 H6PD FAM76A CTSV RFC4 SLC19A1 TRIM25 MCUB NGF EPS8L3 RNF25 BAZ2A FSD1 ANAPC10 MPV17L2 SPATA25 ARHGAP45 RNF141 SELPLG THAP9 RDH8 HOXD10 TAF12 KCNQ4 PRSS50 HSBP1 BCL9L EPN3 NACC1 CRH PLA2G3 MRPL44 PRR15L TUSC2 MYO1C SIPA1 SERPINH1 MUL1 ADGRG4 SPDEF HAS1 CRYBB1 EIF3I EXOC6 SRMS CD1D ADGRG5 ZNF512 GUCA2A IFT46 THADA CHRNA3 DCST1 KHDRBS2 EXOSC5 CD276 SMC1A SMAD1 AGFG2 SCNN1A KRT34 GJD3 TIGD1 TP63 SERPINA4 RHOJ ADARB1 IRF4 SERBP1 RNF149 GLOD4 HPS5 B3GALT2 MEGF11 POLH MAPK11 STMP1 EXOC3L2 CUBN EPHB4 CCDC146 RBPJ NUP37 PDCD6 TGFBRAP1 PDSS1 ASF1A OPRD1 KIFC3 KCNJ11 BORCS6 FZD1 CYP27C1 CAMTA2 VWA5B2 CEACAM3 H3C11 LPAR2 RNF114 AQP8 NUDT22 OPRK1 CENPB NPAS1 PRPSAP2 PRPH2 HRH3 ASL ZDHHC24 KCNAB3
